Gene lists read by software from the paper's tables and supplementary files (Rummagene). Names were converted to human gene symbols, whatever the organism studied; row order is not kept.

Genes (6): BIRC5, CHI3L1, GAPDH, NES, TBP, TNC
Column: oncotarget-06-12094-s005.xls-Feuil1-Additional_File_8_Primers_used_for_RT-qPCR_validation
Caption: of the gene transcripts were determined using the delta-delta-Ct method. Primers are provided in **Supplementary File 9**

Paper: PMC4494925
